Source: Rummagene, which extracts columns of genes from supplementary tables. Genes are given as human symbols even where the study used another organism, and not in the table's order.

Genes (11): HSPA1A OAS2 ISG15 OAS3 GBP1 GBP2 EPSTI1 MX2 FOS MX1 IFIT3
Column: 41598_2017_17067_MOESM4_ESM.xlsx-SuppTable4-SharedDEGs-Gene_ID
Caption: shared between days 3, 7, and 9 in ZIKV-infected versus uninfected marmosets (Supplementary Table **4**)  Supplementary Table 4

Paper: PMC5719425
